Gene lists read by software from the paper's tables and supplementary files (Rummagene). Names were converted to human gene symbols, whatever the organism studied; row order is not kept.

Genes (24): ADCK5 ARHGAP39 ARID4B BOP1 CDKL1 CPSF1 CYSTM1 DGAT1 DNAH2 FBXL6 HCFC2 HSF1 MROH1 MYH10 NDEL1 NFYB NRG2 PCDHA13 SCRT1 SLC39A4 SLC52A2 WWP2 ZNF16 ZNF613
Column: 42003_2019_341_MOESM4_ESM.xlsx-Gene_Information-name
Caption: A total of 27,2**1**  Supplementary Data 1

Genes (15): CDKL1 COMMD5 CPSF1 DGAT1 GPT HCFC2 HSF1 MYH10 OPLAH PCDHA13 SCRT1 SLC39A4 TONSL WWP2 ZNF16
Column: 42003_2019_341_MOESM4_ESM.xlsx-GO_annoation-GeneName
Caption: A total of 27,2**1**  Supplementary Data 1

Genes (16): ADCK5 ARID4B CDKL1 CPSF1 CYSTM1 DNAH2 HCFC2 MYH10 NDEL1 NFYB NRG2 PCDHA13 SLC39A4 WWP2 ZNF16 ZNF613
Column: 42003_2019_341_MOESM7_ESM.xlsx-H_vs_L-Unnamed_9
Caption: first breeding after calving (DFB), somatic cell sore (SCS, which is highly related to mastitis**4**)  Supplementary Data 4

Paper: PMC6418173
